Gene lists read by software from the paper's tables and supplementary files (Rummagene). Names were converted to human gene symbols, whatever the organism studied; row order is not kept.

Genes (5): MMP13 GAPDH ACAN SOX9 COL1A1
Column: sj-pdf-1-car-10.1177_19476035261460455.pdf-0-Gene_name

Paper: PMC13379520
